Paper: PMC9360036 (part 2 of 3)
Source: Rummagene, which extracts columns of genes from supplementary tables. Genes are given as human symbols even where the study used another organism, and not in the table's order.

Column: 42003_2022_3708_MOESM4_ESM.xlsx-Spectral_counting-Unnamed_1
Caption: (FLAG-BioID2-MAP4K4 and MAP4K4-BioID2-FLAG) or BioID2-FLAG alone through mass spectrometry (MS)28,29 in HEK-293T cells (Fig. S**1**)  Supplementary Data 1
Genes (1260): PRRC2A, FAM50A, ARHGEF2, MYO18A, DCP1A, MCM10, PPP1CC, DHX38, DHX40, DHX16, PCNA, RCC2, ESF1, PSME3IP1, NOP16, MCM4, CUL4B, RAE1, ERC1, PHAX, EIF3F, EIF2S1, LSM3, DHX8, SPHKAP, TRIP6, SRP9, POLR2H, NELFE, DDX5, TRMT44, TBK1, AKAP9, DNAJA1, PPIP5K2, ASF1B, EXOSC9, AGTPBP1, CPSF3, PPP6R3, DDX52, TSR1, SERBP1, COPS3, STRN, RPP30, SSB, ARPC1B, SURF6, STUB1, JPH1, IFT46, MYO6, MAP3K7, ACTR8, IMPDH2, WDR6, ZBTB33, PHF8, ARF5, FOXK1, SNAP29, RPF2, EXOSC8, CKAP2, LASP1, NELFA, PSMD4, EIF3G, GATAD2B, CWF19L1, UBXN4, GTF3C4, SF1, SIKE1, CD2AP, TFIP11, SMARCC1, SFSWAP, LARP1, EDC4, KIF2A, ASH2L, PPIA, RPL7L1, AVEN, AFF4, DDX21, ZCCHC17, CCDC86, TXNL1, NHP2, ILKAP, ARPC3, NKAP, E2F3, CHAF1A, GTF2E2, UPF3B, SRP14, SART3, RBSN, SPOUT1, SF3A3, PURA, LMTK2, ICE1, CEBPZ, PDLIM1, NR3C1, PLEKHA5, DPH5, SRRM1, NAT10, INTS12, UBFD1, FBXO11, ZYX, YWHAE, U2AF1, OGT, ABCE1, TAGLN2, EXOSC6, DHX37, EIF6, SKP1, COPS4, VIRMA, AHCYL1, MYH14, CTBP2, CRKL, RPL14, MAML1, CHAC2, WTAP, SPTBN1, MOV10, MPP1, PURB, CRYBG3, FLG2, PARP2, WDHD1, SDC2, YY1, PFDN5, PAPOLG, PHF6, EPB41L3, BRIP1, EIF2S3, PRKAR2A, ARL6IP4, TBKBP1, CHTOP, GOLGA2, CEP192, SART1, DDX41, FAM91A1, FKBP3, AFTPH, PES1, CSNK2B, AKAP1, SNX18, MAZ, STRIP1, LLPH, MAP1B, EXOSC10, KCTD12, AP2B1, CSRP2, TNIK, KPRP, LUZP1, PRIM2, ECD, DACH1, SAP30BP, LARP7, RTF1, DHX30, PAN3, RPS27A, MTA3, EEF1B2, SLAIN2, PPP1R12A, NECAP2, HRNR, HMGB3, SLC16A1, LBR, WDR77, DHX29, VIPAS39, IGF2BP3, HERC2, LARP4, C1orf35, CENPE, MCM3, RABL6, SERPINH1, CDC42BPA, TTC4, CACYBP, DVL2, BLM, NOLC1, SDC1, MTREX, AKT1S1, CCDC25, RPL13A, GRSF1, LIN28B, KIF14, RTRAF, UBP1, BRD2, PALLD, SRGAP2, WASHC4, TJP2, AP3M1, ANKRD17, RPP25L, BAG5, TAB1, DBNL, LIN9, FGFR1OP2, PPP6C, ATXN2L, CSNK2A1, ARHGAP35, ALKBH5, DDX27, NSRP1, FXR1, FTSJ3, DCAF7, KRI1, CCT7, AP3D1, NUDT5, SMC1A, TPM1, PPP2R2A, KMT2A, YWHAQ, RBBP4, API5, CALD1, STT3B, SUPT7L, AGAP3, SRSF4, MAP1A, DHX57, TADA3, CKB, BCCIP, IFT74, ERCC3, OCRL, CSNK2A2, COPA, RPL18A, PIH1D1, KIN, YWHAG, MAP4K4, PHACTR4, PAPOLA, PDLIM3, CAPZA2, RBM28, PDCL, CCNB1, UIMC1, SMU1, STIM1, DFFA, RP9, TOP3B, GRB2, BAIAP2L1, HSPH1, RANBP1, CDK12, GPRASP2, ARFIP2, PRPF31, DCTN1, MAP3K20, MAP7D3, SRPK2, EIF4H, SAP18, COPS8, CCT4, CPSF7, RPRD2, CEP55, H1-10, KIF23, KDM5A, ELOB, FXR2, RPL21, RIOK1, EEF1G, PKN2, PHAF1, HRH4, PALS1, GSK3B, TRIM25, TMPO, INTU, CNKSR3, SMG9, CPSF1, PLEC, PATZ1, DNTTIP2, JUN, CHMP4B, APC, LIN54, ICE2, IFT52, STK3, LSM6, BUD13, CGGBP1, SCYL3, LARP4B, DDX39A, TRA2B, PYGL, MACROH2A1, SND1, CTTN, BANP, NSD1, SH3PXD2B, ACIN1, PHF5A, REL, FLYWCH2, CPSF2, FKBP15, SLC38A2, RAD50, NSD2, NAA30, CHAMP1, SRPK1, CFDP1, MTDH, EFL1, NECAP1, TANC2, DENND4C, EMSY, PRP4K, CCAR1, PPIL2, GPALPP1, TXLNA, SLIT2, DUT, NFATC3, TANC1, GRWD1, UPF2, HCFC1, CAPRIN1, GPC1, ERCC5, SF3B5, SREK1, GPN1, TBL3, DDX24, UBN2, EIF2A, NCOA5, GATAD2A, WRN, ASNS, ARCN1, TUT7, PSIP1, PRMT7, SNRPD3, HSPA5, SHB, WEE1, ARF4, NUP153, SH3GL1, SMARCA5, VPS45, GOPC, RTF2, UBAP2, GAPDH, EIF3J, SLC4A1AP, PIAS1, EIF3K, NAP1L1, PTPN11, MAP7D2, CC2D1A, PPFIA1, PRPF4, TUBB4A, STRAP, NANS, TBCB, GPATCH4, PRPF3, IGF2R, HDLBP, SUGP1, RBBP6, PHF2, FHL1, ADISSP, PPP2CA, MAPRE1, CCDC50, LTV1, TRIM41, STAT1, SMARCA1, RNF2, VPS33B, CNOT12, RRP12, COPB2, TBL2, CPSF4, ADD1, ISY1, TSNAX, ENSA, PRRC2B, MAP4K5, GPBP1, UNG, EMG1, KAT2A, LIMD1, PUM1, XAB2, EXOSC3, C1orf52, GNL3, PTGES3, CLSPN, TMA16, MTHFD1L, AASDHPPT, PAK4, CDK7, SRSF8, PPP6R1, PWP2, SKA3, SNX9, MPHOSPH9, EXOSC7, PDCL3, SNAP23, SLC25A6, WDR11, CWC15, PRPF8, EPB41L5, GTF2E1, EXOSC1, PDCD11, SMAP1, CUL3, RPA2, TXLNG, RNF220, UBA52, ACTR2, PPP4C, XRN2, MTUS1, NACA, ASPSCR1, FAM193B, ERCC6L, ANKRD11, MGA, DOCK7, RNPS1, POLA2, OBI1, CDK1, RBPJ, POLD2, DIS3, PDAP1, ANKRD28, CSDE1, AAK1, NPM3, GPS1, CBX1, TMOD3, WBP11, SUB1, CMAS, TAF2, RCN2, UBA5, PDLIM5, PPIL4, THOC2, SF3B1, EEF2, RASAL2, TRIP12, BTF3, DDX47, DHX15, SRRM2, CNOT9, NFRKB, RSL1D1, FMR1, CLINT1, TWF2, U2SURP, MAP4K3, C9orf78, TLN1, KPNA2, YWHAZ, ECHDC1, ARL3, NHLRC2, CCT5, RAPGEF6, ATG3, C8orf33, CCT3, PSMC1, KNOP1, CCDC124, MRTFB, ASCC2, POLR2B, HSPA2, EGLN1, EIF4B, TERF2IP, YWHAB, TBC1D10B, RPA3, CCDC137, RNF10, CDK13, SPTAN1, NCBP3, SLC7A6OS, IGHMBP2, MYL6B, RNF113A, HBS1L, ADNP, HADHA, SPATS2L, NUP62, EHMT1, ABI2, HAT1, CDK11A, PPAN, TAF6L, HIRA, EPB41L2, PFDN2, TWNK, STIP1, PPM1G, EHBP1, EEF1D, MYBBP1A, SNRPB2, SIRT1, GTPBP1, PGAM5, SPAG5, RPL30, YTHDF1, GRK2, MSH2, PAK2, UTP18, CPSF6, HDAC1, CORO1C, IFT81, TRDMT1, ACTL6A, RSU1, SRSF2, PSMC6, PCNP, SNRPA, EPB41, MRPS34, ALYREF, PPRC1, RBMX2, YTHDF2, RPL36, SLMAP, SRSF9, LACTB, ANK3, VANGL1, EIF5, CCNK, ARPC1A, SDC4, TWF1, GAB1, EIF3I, DENND6A, APBB1, FLII, GTF2F1, SAFB2, PYM1, WARS1, UPF1, CRNKL1, SDCBP, NIFK, CEP131, JPT2, AP3S1, BCAS2, CCT8, MPRIP, DICER1, SNRPD2, TPM3, YTHDC2, TAF5L, TNRC6B, CHMP2B, CDC40, RPS10, FCHSD2, FARSB, PRPS1, ATG2B, STAU2, PTMA, UBE2M, PRKAR1A, PRMT5, EIF5B, PAWR, CAPZA1, STMN1, IFT27, DRG1, PDCD4, NAP1L4, PPP1CB, SEPTIN9, PPP2R1A, EXOSC5, PXN, CTNND1, NARS1, EDF1, CHORDC1, PRKRA, MAGOHB, EIF3A, TARS1, PPP1R10, GIGYF2, CCDC8, CDC73, CEP170, ARFGAP2, FNBP4, SUPT20H, PRKACA, CEP85, TSEN2, GAR1, PNN, ATXN2, HNRNPUL1, RBM22, COIL, MNAT1, TOX4, NCBP1, ARPC2, GART, CZIB, IGF2BP2, RUVBL2, TRMT1L, RPS6KB1, DDX42, RPL15, AHCTF1, PJA2, RELA, CHD1, MRM3, ENO2, FLNA, TRIR, SYNCRIP, DUSP11, VPS36, ERCC4, ARL2, CHERP, ARHGEF16, POM121, C12orf57, RPL26, XRCC1, SMARCAL1, COBL, MKI67, BRCC3, DNAJA2, CDCA2, ZDBF2, POLR2C, WIPI2, HIC2, BLOC1S3, RSBN1L, CKAP5, RBM6, CARD8, TFDP1, PTPN13, MACF1, HNRNPM, SNRNP70, PSPC1, SWAP70, ANKRD50, PPP1R8, CHLSN, ITGA8, NCBP2, AP2A1, PSMC3, RPS6KC1, LIG3, HEXIM1, KTN1, SNRNP40, PGAM1, PICALM, EIF2AK2, PRCC, MTA2, ELOC, MRPL11, DAZAP1, FNBP1L, SNX4, KIF1B, BCAS3, LUC7L, DNAJC9, SRP68, DMAP1, LRRFIP1, SLX4, COPS2, SNCA, POLA1, DSG2, EIF4A1, BORCS7, ATE1, HNRNPUL2, GTF3C3, ANXA2, CMSS1, CCDC88A, NANP, SORBS1, CMTR1, ASCC3, RBBP5, SEPTIN8, FERMT2, ACSL3, ELP6, NME2, PWP1, SYNJ1, TSLIG3A, DIP2B, GPKOW, SMARCAD1, UACA, TARBP2, NXF1, WDR33, TES, GTSE1, METTL2B, PHGDH, SET, CACTIN, DPYSL2, MYO1B, DNAJC8, EIF5A, RC3H1, STEEP1, IST1, ASF1A, CCDC97, DDX50, PHRF1, CIAPIN1, TBL1X, NRBF2, FUBP3, CLNS1A, DNAJB6, NMT1, LDHB, RPL27, PCM1, IBTK, SEPTIN11, CIAO1, HP1BP3, PUF60, POLRMT, DAPK3, MINK1, BOLA2, BCR, DAXX, NMNAT1, SRSF6, MCRIP1, SDE2, BTF3L4, SPTY2D1, CDC37, CYFIP1, UTP14A, RECQL, SCFD1, RFC5, ELOA, PDCD5, PLA2G4A, KMT2B, MYO5A, POLDIP3, EXOSC4, NUP50, LRRC59, AFDN, MPG, TPM4, COPZ1, HTATSF1, FASN, ATF6, PARG, TRAF4, CWF19L2, DNM2, NFX1, TBPL1, AGFG1, BAIAP2, SQSTM1, PPP6R2, SPAG7, DDX54, PPP4R3A, FKBP4, PCBP1, GTF2H1, SRP54, FOXO3, CCDC59, FAM120A, NUDC, BABAM2, DDX56, DIS3L, DDX31, ADD3, RTN4, MORC2, NEK9, CFL2, TJP1, TBL1XR1, ST13, VBP1, FARP2, CYFIP2, VCL, FIP1L1, WDCP, WASL, ABCF2, EIF3B, CAMK2G, TUBB2B, CIRBP, NUCKS1, PSMC2, AKAP11, BPTF, TDRD3, TRA2A, DPY30, CEP97, RPLP1, USP7, CGN, BRD4, SF3B6, NKTR, ANKHD1, ABCF1, USP36, PEBP1, EBNA1BP2, COPS6, MARK2, PCF11, STRN3, CDC5L, SNRPD1, EDC3, RBBP7, YLPM1, HSPE1, DNAJC10, SRRT, KPNA1, DDX55, NECTIN2, PQBP1, PAICS, TJAP1, TUBB6, DBN1, EPS15L1, PCLO, ZNF512, CEP43, PPP1CA, CEP41, PARVA, NUMA1, RPAP3, MCRIP2, DNAJA3, NOP53, POP1, PCBP3, DVL3, XRN1, PPIL1, RPP38, KIF7, DDX18, MRTO4, KLHL7, STRN4, CDK9, BBX, RPL29, NOTCH2, DYNC1H1, CAD, MAP4, PARD3, EIF3L, DSG1, GLRX3, CBX8, STX5, BAG3, CAMSAP2, EIF3E, RPL32, AP2M1, SPDL1, ZNF326, PRPF19, ARHGAP21, RBM34, OTUD4, TAF15, MRE11, G3BP1, NHERF1, CSNK1E, CNN3, DYNLL1, R3HCC1L, DIDO1, GPC6, GNB2, ANP32A, RANGAP1, ZNF207, N4BP2, MOB4, CHMP5, PLS3, WDR75, EIF4G1, RPL34, RTCB, CASC3, SNRNP200, SF3B4, NCK2, TRMT6, RFC4, SLK, MYBL2, CKAP2L, TOP2A, NOB1, PRDX2, NKRF, PRPF40A, SLC1A5, SLU7, FEN1, TRIM27, WAPL, VCP, PAF1, CNOT1, CETN2, NAV1, WASHC2A, UBTF, WRNIP1, WASF1, TTC21B, C1orf174, YBX3, BRCA1, SEPTIN7, LSM12, GPATCH11, PTPN23, GLS, TALDO1, SPATS2, GNL2, JPT1, PRRC2C, NOSIP, SETX, FAM117B, SEC23B, AKAP17A, CDC42BPB, ZNF598, MTHFD1, FARP1, NCOR1, EIF4G3, SRSF11, NUFIP2, GTPBP4, INTS1, NIPBL, PRMT1, TFCP2, RBM15B, NUDCD2, MRPL46, TRIM26, DST, CASP8AP2, ESYT1, EIF3H, GEMIN5, CWC22, DHX36, DDX1, RRP1, ELP4, PHF12, RRP1B, ILK, EFTUD2, SNW1, CWC25, TUBB1, CAMSAP1, CTPS1, EIF3D, PLRG1, METAP2, KIF4A, POLR2E, RICTOR, MRPL54, EIF4G2, SNRPA1, PIN4, SNX3, ATG13, CCNL2, SMNDC1, MED1, KARS1, KNL1, PROSER2, DNAJB1, SETD2, CCT6B, EP400, MRPS17, BACC1, USP10, SRP72, PPP1R2, SMCHD1, POLD3, SMG8, ARPC4, PJA1, ATP2A2, TBCE, TUBB4B, ERBIN, TOPBP1, PPIG, AHNAK, HDAC3, NCAPG, GPC4, GADD45A, CD2BP2, LSM14A, LMNA, TPD52L2, AMOT, CWC27, RPAP2, RPL35A, CAPZB, PABPN1, EXOSC2, TRMT112, DCLRE1A, MID1, BUB3, ELP5, SUGT1, IRAK1, POLR2A, AP2A2, ELL, KDM1A, MSH6, CCDC43, MCM5, RACGAP1, ATRX, PRDX4, PCMT1, NCKAP1, TARDBP, RCN1, MYO1C, CCT2, NSFL1C, NIP7, H1-0, SRSF5, HNRNPF, CDC42EP2, TCERG1, BICD2, MTMR12, RBBP8, SUGP2, DNAJB4, PRDX6, SCRIB, LSM14B, RBMS1, RPL26L1, KPNB1, GTF3C5, GNAS, KPNA4, NT5DC1, ACTR3, IK, STK4, NSUN2, ACLY, TAF9B, CTR9, DVL1, NBN, HMMR, NUP88, HDAC2, CUEDC2, BAZ1A, NCAPH, CBX4, RBM17, CAMK2D, LSM2, GTF2F2, NUP43, STAU1, CSNK1A1, MAX, EPRS1, DRG2, CDV3

Column: 42003_2022_3708_MOESM4_ESM.xlsx-C-M4K4_vs_BioID-CTRL-Alternate_ID
Caption: (FLAG-BioID2-MAP4K4 and MAP4K4-BioID2-FLAG) or BioID2-FLAG alone through mass spectrometry (MS)28,29 in HEK-293T cells (Fig. S**1**)  Supplementary Data 1
Genes (483): PRCC, DHX37, DSG2, KDM5A, AP3M1, PRDX2, MAP4, SMNDC1, AP3S1, APC, SNW1, DDX54, HSPH1, EXOSC10, DNAJA2, PPP6C, EXOSC5, XRN1, GART, PHRF1, DBNL, DIS3L, TNIK, DHX15, ZNF598, TBL2, SPTY2D1, LUZP1, PRRC2C, SLMAP, ACLY, MTA2, TAGLN2, MOV10, SH3GL1, NOP56, RPL18A, RPL26, KIF23, ZC3H11A, TRA2B, WARS1, HDAC2, AP2M1, STRN4, CHD4, SF3A3, CSDE1, RPSA, SNRPA1, HNRNPF, CEP131, SUGT1, SAFB2, THOC2, ZC3HAV1, TRIM26, RBM28, MRE11, SDC2, ERCC6L, H1-10, NKRF, CHLSN, RBM33, PPP2CA, WAPL, PRPF19, RPAP3, MRTO4, PIH1D1, COIL, ZRANB2, PLRG1, RNF10, PRPF3, MRM3, SPATS2, PPP6R3, SET, CCDC124, ACIN1, UPF1, LACTB, FTSJ3, WDR75, NOLC1, CAMSAP2, CCT5, PPAN, PSPC1, IGF2R, NSFL1C, RPL26L1, EIF5A, RBM6, PRDX6, NAT10, SEPTIN9, MAP1B, TXLNG, CSNK2B, NUDC, RBMX2, STAU2, CLNS1A, EIF6, CENPE, U2AF1, GPC4, CTTN, FUS, CDC42EP2, USP10, XRCC6, ATRX, PRPS1, ZNF512, RPA3, ARPC2, FASN, STRN, CAPZA1, PNN, TMA16, HCFC1, JPT2, TUBB1, CHMP4B, FMR1, CC2D1A, DDX42, C1orf52, PRMT5, LSM3, EXOSC8, STRN3, GNL2, RTCB, SUGP2, RPL13A, GRWD1, RPL29, RPS6KB1, ZC3H15, HSPA5, SLC16A1, CAMSAP1, ILKAP, SRSF6, KPNA6, GTF2E2, NUP50, PRKAR2A, MAGOHB, DNAJA1, EPB41L2, EIF3G, STEEP1, NIFK, APBB1, FIP1L1, NOP16, SRP14, EIF5B, PPP1CA, RELA, TBL3, AP3D1, DNTTIP2, RPL15, TFCP2, CDC5L, AMOT, EIF4G1, NCOR1, SRSF5, MAP7D3, EPB41, MCM5, BUD13, ZBTB1, PCMT1, PPP2R1A, DDX31, LSM14B, PWP1, RBM27, SART3, RPS24, ZNF24, DNAJA3, SRPK1, MAP3K7, RBM10, EXOSC6, RPA2, PUF60, DDX1, RPL30, SF3B6, DDX47, LARP1, EXOSC4, CDV3, YTHDC2, DDX41, PRMT7, BTF3, STIP1, TUBB2B, YWHAZ, ARF4, EIF2S1, TBKBP1, CDCA2, DIS3, CCT3, AKAP11, XRN2, PPP1CC, CAPRIN1, TMPO, RPS10, DVL3, NELFE, BAG5, RPL36, LRRC59, SERBP1, SRRM2, TRMT1L, CNN3, ANKRD50, RANBP2, ADD1, CRKL, EFTUD2, CDC42BPA, RBM15, DHX29, EIF3I, DNAJB4, TUBB4B, CGN, C12orf57, STMN1, PDLIM3, ZNF106, MTHFD1, PPM1G, CCT7, DHX30, PRKRA, UBE2M, CCT2, RPS5, AKAP1, BCAS2, DVL1, TPD52L2, RTF1, LLPH, TANC2, PURA, PPFIA1, HNRNPUL1, MYBBP1A, CTPS1, RUVBL2, YWHAQ, NARS1, FAM50A, GTPBP1, FHL1, IFT74, IGF2BP3, SPDL1, RSL1D1, TXNL1, FXR2, FEN1, PDLIM1, DDX21, PPIA, EIF3D, BUB3, DNAJC8, EEF2, GPN1, SWAP70, RPS19, FLNA, PGAM5, KLHL7, ANKRD17, SMARCA5, FXR1, CNOT12, RPL32, TRA2A, HDLBP, RPL34, ERCC5, POLR2A, RPL27, TSLIG3A, ZNF326, CMAS, KNL1, GNL3, CEP192, SEPTIN7, RBM25, SNX9, SIKE1, EXOSC7, BTF3L4, TRIM25, ERBIN, RBM17, CLINT1, IMPDH2, CPSF2, TJP2, SETD2, RASAL2, EIF4B, NXF1, EIF2S3, SRP9, TUBB4A, POLA1, MINK1, CPSF6, CFDP1, PRPF8, NKAP, RPL14, CACYBP, RPLP1, SUB1, DDX24, CZIB, TANC1, POLDIP3, ANXA2, CD2BP2, ARCN1, DRG1, COPZ1, ECHDC1, PLEC, JPT1, N4BP2, DNAJB1, STAU1, POLA2, CEP170, TRIM28, CCDC137, MAZ, YY1, HBS1L, WDHD1, MTHFD1L, DDX39A, NOSIP, CSNK2A1, INTS12, UACA, PCNP, CSNK2A2, PURB, CHMP2B, RPF2, HERC2, YTHDF2, GRSF1, GTPBP4, CNKSR3, EEF1G, WDR11, NUFIP2, NMNAT1, SLC4A1AP, ZYX, PSME3IP1, TLN1, ACTR2, VIPAS39, WDR77, ZFYVE16, DYNLL1, PRKAR1A, ABCF1, ALYREF, TXLNA, NACA, RAPGEF6, HNRNPM, RPL35A, FGFR1OP2, WASHC2A, MOB4, HAT1, AFDN, CIAPIN1, EDF1, GPALPP1, RPS6, RPL21, DDX52, TRIM27, WDR6, DHX57, SQSTM1, RBM4, TJP1, SF3B1, PRRC2B, PPIL4, DYNC2I2, BLM, RCC2, PKN2, MTDH, TSR1, CHORDC1, RANGAP1, DDX18, SNX18, OBI1, NOP53, EIF3L, PHF5A, SKA3, RRBP1, YWHAE, NFX1, CCDC88A, TBK1, PSMD4, PRPF4, LTV1, RTRAF, SF1, ATXN2L, DVL2, UBAP2L, ZNF638, STRIP1, U2SURP, PHF6, PCBP1, G3BP1, PPP2R2A, PAICS, RPS27A, IST1, SMARCAD1, PJA2, SNRNP200, RBBP4, SYNCRIP, FAM193B, STRAP, SRRM1, NAP1L1, EIF4A1, IBTK, ACTR3, DDX5, MRPL11, RRP1B, SNRPB2, CHERP, RBM34, YBX3, UBAP2, RANBP1, DIP2B, IK

Column: 42003_2022_3708_MOESM12_ESM.xlsx-Fig_5A-siSTRIP1_vs_siCTRL
Caption: bars represents the specificity score (darker to light is higher to lower score). Values >0.**9**  Supplementary Data 9
Genes (18): BRAF, MAPK10, MAPK14, TBK1, RAF1, MAPK3, MAP4K4, MAPK9, CDK17, CDKL2, ROCK1, RPS6KA3, DCLK1, CDKL5, CHEK1, MAPK8, PAK1, MAPK1

Column: 42003_2022_3708_MOESM5_ESM.xlsx-Spectral_counting-Unnamed_1
Caption: MAP4K4 interactome in MB tumor cells, we generated cell lines stably expressing either the BioID**2**  Supplementary Data 2
Genes (1096): TAF5L, HSPA6, TAF4, DHX30, CEBPZ, BIRC6, MED11, YKT6, GAPVD1, EIF2AK2, LACTB, VASP, CLINT1, GNPDA1, NSUN2, TANC1, LYPLA2, MAGEB2, AHSA1, MAGEC2, RPL32, SWAP70, RCC2, ERCC3, RACK1, TNNT1, LDHB, DNM1, PCF11, CIAPIN1, ARHGAP35, LARP4B, CNN3, ATP5F1B, PHB2, CARD11, SMNDC1, RRBP1, ARF6, SEC16A, RICTOR, RFLNA, MACF1, INTS12, SLMAP, PLRG1, AP3M1, DHX29, RANBP2, CAVIN3, CNOT12, RNF2, PABPN1, TRMT1L, CHD8, RPS17, SPTBN2, EIF2S2, EXOSC3, ZC3H11A, SSB, MAP1A, ARHGEF2, TRAPPC3, TCOF1, THOC6, ABI1, UTP14A, PPIL4, RPL35A, MAPRE1, WIPF2, RFX5, FAM120A, XRN2, PFDN2, SIPA1L1, U2AF2, KIF21B, SNRPD2, ZNF318, RTN4, TWF2, PPP2CA, ALYREF, RPL35, TMOD1, ATP2A3, LBR, PSMC5, AAK1, PSMD6, TAF1, PRDX6, NSRP1, WASHC2A, NUP62, PDLIM1, STRAP, RBM27, CENPV, TGM2, PUF60, MED12, FNBP4, USP39, SRSF10, RPL34, THOC1, EPS15, MED14, GART, PLIN3, YWHAG, SIPA1L3, MED17, CNN2, TAF6L, FARP1, DNTTIP1, FGFR1OP2, EEF1G, SRSF9, PFKM, HP1BP3, PPP1R10, CAMK2D, RPS5, SETD2, NFRKB, VAPB, DIP2B, LGALS8, TRIP4, RAP1B, CDV3, CEP170, PSMD14, ATP1A1, TNS3, FIP1L1, PUS7, MED24, RPA2, UBAP2, DNTTIP2, MID1, PPP6R1, LARP1, CKAP5, RASAL2, SMCHD1, HNRNPUL1, NCKAP1, AFDN, PRPF40A, PRKAR2A, SNX1, PNN, AP3D1, COPG2, RANBP9, DNM1L, RPS10, PFDN4, TRIP12, COPE, DBNL, TASOR, TANC2, HDAC1, RTRAF, NARS1, FLOT2, BMS1, UBE2M, RBBP6, NUP133, CTPS1, SRPRA, CLIC1, STRN4, NELFE, NT5E, PACS1, TADA3, ZNF638, SNX18, SACK1H, EIF2S1, CHD4, RING1, ERCC5, SPATS2, RUVBL2, CBX1, POLD2, WDR91, TRMT6, ATE1, MCM5, SUGP2, FKBP15, TPR, FMR1, SART1, PCBP3, BABAM2, HSPE1, CCDC22, RAB3GAP1, PSMD11, PAK2, DYNLL1, TUBB1, SEC24A, PIP, NAPG, H1-10, RPA1, NUDC, RPL17, PML, SERBP1, STIM1, LRRC59, YWHAE, PGAM5, RBM10, CSNK2B, EPB41, EXOSC6, PRCC, SNRPB2, CNOT9, ANKRD28, ANKHD1, VIPAS39, MED19, PIH1D1, AFTPH, MYO1C, EIF5B, CCDC170, SF3A3, EIF3K, IPO7, HDLBP, CALD1, CCAR1, ACTR8, EXOSC2, PPP2R5C, HRNR, CDC42BPA, DNAJA1, TAB2, COPS4, CHAF1A, IFT81, EIF4G1, RBM17, POLR1C, ASCC1, TSC1, EIF4A3, PARVA, TSR1, ADAR, AFF4, SFN, RAD50, PRKAR2B, RPP25L, MED7, BANF1, AGTPBP1, TAB1, IMPDH2, TRRAP, CHMP4B, MYL1, KNOP1, STAT1, SYNPO, USP11, DNAJA3, RELA, PDAP1, LRRFIP1, HSPH1, SKA3, AP2B1, EIF5, VARS1, RPRD1B, IFT74, PRMT5, SEPTIN10, RFC1, MCM3AP, OGA, TBL1XR1, ATG2B, SCRIB, RIC8A, CSNK1A1, UCHL5, CHD7, CAVIN1, AFAP1L2, MED15, HERC2, NT5C2, GPKOW, ZMYND8, ANLN, CD2BP2, ZC3HAV1, MSH2, ZFP91, RPS26, TLN2, MTA3, MTHFD1, CCDC88A, OBI1, PRKAR1A, MYO1E, SYNJ2, BASP1, WBP11, SF3B2, SRRT, DIDO1, LYAR, GNB1, DNAJB6, USP10, DIS3, EPS15L1, POLR1A, BRCC3, DNAJB1, SRSF11, KEAP1, CENPE, PPP6R3, NSFL1C, DSTN, MYOF, PSMD3, GPS1, EIF5A, NUP107, ZNF185, GOLGA2, STAU2, PPIH, RBBP7, CUL3, TP53, MAP4, DHX15, RAB3GAP2, PALMD, TTN, ARHGEF18, DSN1, SF3B5, MRPL11, ARHGAP31, CDC23, FARSA, NELFA, CDK9, TOX4, BLTP3A, HEXIM1, IBTK, DIS3L, PABPC1L, DNAH12, FHL1, PCMT1, AP2A1, SON, KHDRBS1, DHX57, RRP1B, IGF2R, PHLDB2, PRMT7, ZNF622, DICER1, KIF5A, NIFK, PPP2R1A, NR3C1, UTP18, GLO1, KPNA4, GEMIN5, CHORDC1, SLC25A31, SRP68, THOC2, DDX23, PHF12, EML4, SERPINB12, AHNAK2, MDC1, HAUS5, PPP1CB, KIF26B, FUBP1, FHL2, CAP1, PDLIM5, USO1, AP2A2, HOOK1, PSME3IP1, MCRIP1, CDC42BPB, SLC4A1AP, PSMC1, EIF2A, BICD2, POLD1, KGD4, STRN, BCLAF1, SF3B4, ESYT1, RNPS1, TBL2, CRISPLD2, PLEKHA5, SDC2, EFCAB5, RTCB, PUM1, TBPL1, NUDT5, SNRPB, SEPTIN6, LMO7, WASHC2C, RPS24, WTAP, DNMBP, ASCC3, CNOT3, BABAM1, TAGLN2, EHD4, BPTF, SNRPD1, RSU1, TAF5, NCAPH, TP53BP1, RPA3, RBM25, SBNO1, AP2M1, EXOSC10, CD59, KARS1, MTA1, ELOC, RPS20, WASHC5, NFKBIE, DNM2, SPAG9, SNX9, EHBP1, TOP1, TPD52L2, ASCC2, PICALM, TRIM28, ECPAS, SEPTIN11, EEF1D, SYNRG, BCAS2, WDR33, WDR45, STRN3, OCRL, GAR1, FARSB, MED1, RPLP2, TAF10, TAF12, RFLNB, DIAPH1, SLC25A6, ACTL6A, SMARCA2, TXLNA, THRAP3, NXN, PXN, DHRS2, COL1A2, DCTN1, DCD, SRP9, RPN1, ARFGAP1, PSMC6, SMARCC1, CASK, CDK12, COPB2, BACH1, NIBAN2, SUB1, IGF2BP2, SPART, CCNC, DKC1, TTF2, PDE4DIP, ORC3, TRAPPC9, PURA, ASAP1, EIF3L, POLA1, CPSF4, TRAPPC14, PRRC2A, EIF3H, MED4, ACLY, CUL4B, CCN1, GTF2F1, CDC16, ZC3H18, SMG1, RALGAPB, PSMD1, TTK, EPB41L2, GPC1, PLOD3, PRPF19, TXN, CBX5, PFKP, ZYX, TMEM263, SF3A2, AARSD1, GTF3C5, GTF2I, EPHA2, MAP4K4, PRRC2B, PSIP1, PRMT1, PSMC4, PRKACB, PDS5A, GNB2, AFG2A, TEX2, GATAD2A, THBS1, VIRMA, PRKACA, SMC4, KNL1, PPFIA1, KIAA1217, BUB3, CLTC, NUP98, DHX38, EXOSC8, C1QBP, POLR2E, CAMSAP2, AGO2, HNRNPM, BACC1, SEH1L, MTREX, MPDZ, PAICS, U2SURP, CGN, MYO5B, TNIK, ASH2L, FXR1, WNK1, VAPA, ARHGAP29, TAF9, DPYSL2, NEFH, FXR2, LIMS1, MED23, RPS6KA1, CCNT1, CCN2, POLR1G, ATXN2L, VCL, GIT1, MED20, PSMC3, RANGAP1, KPNA2, VPS51, CDC27, WIPI2, MYO9B, CDK6, ALMS1, NAP1L4, CACYBP, HNRNPF, NAP1L1, WDR11, PHRF1, DDX55, RAE1, TRIM25, KDM1A, NACA, ILKAP, RPL38, TBL3, SH3GL1, DDX41, LSM3, CD2AP, RECQL, NOL10, CEP192, LIMCH1, CC2D1A, PSMC2, TAF2, GNG12, SUGT1, SPDL1, WDCP, MYO1A, RBBP4, LPXN, EPB41L3, PMF1, DNAJB4, PSME3, CAND1, PIK3C3, DVL1, NUP50, CAPRIN1, EGFR, HCFC1, YTHDF1, YBX3, MED10, ANKRD17, EDC4, YWHAQ, EIF3M, SNW1, PPP6C, LSM12, TXLNG, STMN1, EIF3B, MED9, STAT3, GATAD1, SMC2, SETX, CWC27, PUM3, RPS4X, EXOSC5, RBM28, CTNND1, IFI16, ECHDC1, NFKB1, STRIP2, RPS13, SMARCE1, PPP1CA, CSDE1, SNRNP70, NEK9, ARGLU1, USP47, UPF1, AKAP12, HSPA4, ZNF687, PFKL, GPC6, GSN, EIF3A, PIK3R4, MADD, TUBB6, ST13, ZMYM4, EIF3E, CASP3, NCAPG, PSMD4, NUMA1, MYBBP1A, RAB10, CPSF2, PALLD, PSMD12, KLC1, GPC4, PALM2AKAP2, IST1, TNPO1, AGFG1, PPM1G, WASHC4, NCBP1, CAMK2G, EIF3D, AIMP1, MOV10, ADD2, BOD1L1, ARHGAP17, TPD52, DOCK6, PARD3, BCAS3, DVL2, TMOD2, GIT2, PRPF4, SRPK2, SLC17A8, WARS1, ENAH, UBAP2L, NAT10, ZC3H4, FAM114A2, SRP14, LZTS1, MYH11, RDX, SPTBN5, NBN, KIF5C, KTN1, CSRP1, TRIO, GCN1, TRA2A, PAWR, SAMM50, PRPF6, HDAC2, ZC3H13, ERH, SEPTIN7, H1-5, SMARCA5, ITSN2, COL6A2, GPRIN1, IARS1, CDK13, SNAP23, MSH6, HMGA2, INTS1, MAP1B, VPS33B, KPNA1, RABL6, PGAM1, ARFGAP2, XRN1, RPLP1, SH3KBP1, PSMA6, EHMT1, RBM15, AHCTF1, EMSY, G3BP2, KMT2A, EXOSC4, GIGYF2, AKAP9, CORO2B, AKAP1, AGRN, CAMSAP1, LSM2, EIF3I, MASTL, CDKN2AIP, SRPK1, WDR70, MED27, GNAT3, CHAF1B, SMARCA1, CAV1, FAM91A1, PDCD11, NUDT21, GATAD2B, RPL18A, YTHDF2, PCNP, CIRBP, BICD1, CAST, ADNP, CPSF7, ILK, BRIX1, LIN54, SRRM1, BAG3, PSMD5, SUPT20H, RPL13A, RIF1, GNL2, PIAS2, MYLK, MOB4, MTDH, DAB2IP, DAPK3, GOLGA5, PPP2R5D, MBD3, XPO1, ERCC6L, PRRC2C, COPB1, POLR2B, YLPM1, VPS13C, TBK1, EEF1B2, SEPTIN8, SRP54, ERBIN, GLIPR2, DARS1, GTF3C1, CYFIP1, KDM5A, MRE11, BCCIP, PTBP3, EIF3F, SMARCA4, FASN, HAUS4, NCOR2, SEPTIN9, SDC1, NOLC1, CCT6B, FILIP1L, EIF4G3, CHMP5, SF3B6, TXNL1, EHMT2, RBSN, ADD1, TAF9B, TRIP11, CNOT1, TJAP1, RBBP5, DDX42, BTF3L4, UBA1, CSNK2A1, NME2, MED16, BCR, POGZ, EIF6, SMARCD1, ATP2A2, CPSF1, USP8, PPP4R3A, GPATCH8, EIF3J, KHDRBS2, ABCE1, SH3PXD2B, STIP1, NIPBL, GTF2H4, NCOR1, TMPO, TCERG1, G3BP1, NES, CRYBG3, HDAC3, EIF4B, BLM, G6PD, HAUS6, ARCN1, ABI2, LASP1, CZIB, PALS1, LUC7L3, PHF3, R3HCC1L, TLN1, PSMD7, TRAPPC10, EXOSC7, PSPC1, NANS, UBR4, ERCC4, SPATS2L, RAB11FIP5, NUP153, STK3, AMPD2, ABCD3, TJP2, MX2, CHAMP1, EIF4E, PFN1, WDR26, INPPL1, PRPF3, AP1M1, DRG1, MAP3K7, YEATS2, WDHD1, EIF4G2, FOXK1, SLK, STRIP1, UBE2I, ANAPC1, GID8, PTPN23, TAF15, FTSJ3, CPSF6, MED8, GOLGA4, CAD, GFPT1, PYM1, CSNK2A2, ARHGEF7, POLD3, BIN1, WAPL, EZHIP, RPL21, ETF1, RPL36, FGF2, OXSR1, RBM26, FUBP3, PPP4R2, EXOSC9, ZFYVE16, LSM8, PPP1R18, RALGAPA1, URI1, ACIN1, REPS1, SART3, NAV1, COPG1, LTV1, PURB, KIF13A, EIF3G, VPS45, MTA2, POP1, KIF2A, S100A11, KIF4A, TBC1D5, RBMX2, VCP, NASP, DPY30, PLA2G4A, HDGFL2, PTPN12, CHD1, NUFIP2, TAF6, RRP12, WASF2, IPO9, CLMN, LRWD1, PPP1R2, MGA, PRPF31, XRCC1, SIN3A, YWHAB, RPRD2, SET, MRTFB, PSMD2, HDGF, PSMD13, GPATCH4, USP7, EPPK1, SIKE1, IQGAP1, CPSF3, ZC3H15, RPAP3, DMAP1, DNAAF10, PHF5A, S100A10, YWHAZ, NOL6, SPECC1, AP2S1, OGT, MINK1, DVL3, JPT2, WDR82, DYNC1LI2, NSL1, CHERP, TOPBP1, POLR2A, GPN1, XAB2, PCLO, ZC3H14, MCM3, WASL, POP7, LPP, CPQ, IMMT, RPL6, SDC4, SRPRB, DHX36, CROCC, SCFD1, RAPGEF6, RPL5, MCM7, SGF29, BTF3, NHSL3
